Source: Rummagene, which extracts columns of genes from supplementary tables. Genes are given as human symbols even where the study used another organism, and not in the table's order.

Genes (697): AARSD1 AASDHPPT ABCC4 ACAT2 ACIN1 ACOT7 ACP1 ACTL6A ACTR3 ADNP ADSL AHCTF1 AKR7A2 ALAD ALDH1B1 ALKBH5 ALYREF ANAPC7 ANKRD18B ANP32E ANXA5 AP1S1 APEX1 AQR AR ARHGAP1 ARID1A ARID1B ARID2 ARID5B ARL6IP4 ASNS ATF7 ATN1 ATP1A1 ATP6V1B2 ATRX ATXN10 BACC1 BANF1 BARD1 BAZ1B BBS2 BCAS2 BCLAF1 BCOR BLVRB BMPER BNIPL BOLA2 BOP1 BPTF BRAT1 BRCA1 BRD2 BRD3 BRD4 BROX BSG BTAF1 BUB3 C1orf116 C9orf43 CAND1 CAPZB CASZ1 CBX1 CBX5 CCDC12 CCDC6 CCNT1 CCT6A CCT7 CD2BP2 CDC40 CDC5L CDC73 CDCA2 CDH18 CDK1 CDK11A CDK3 CDSN CEBPB CELF1 CEP43 CFDP1 CHAF1B CHAMP1 CHD3 CHD4 CHD5 CHD7 CHD8 CHEK1 CHERP CHORDC1 CHTOP CIAPIN1 CNOT1 COIL COMT COPS2 COPS7A COPZ1 CORO1C CPNE1 CPSF1 CPSF6 CPSF7 CREB5 CREBBP CRNKL1 CSE1L CSNK2A1 CSNK2B CSRP1 CSTB CSTF1 CSTF2 CSTF3 CTBP1 CTBP2 CTNNBL1 CUL3 CUL4A CWC15 CWC22 CYB5R5 DCAF7 DDB1 DDX1 DDX23 DDX27 DDX46 DDX50 DEK DFFA DHFR DHX15 DHX16 DHX38 DHX40 DIS3 DKC1 DNAJA1 DNAJB1 DNAJC7 DNAJC8 DNAJC9 DNM1L DNMT1 DPF2 DSTN DUS3L EDF1 EHMT1 EHMT2 EIF3F EIF3I EIF3K EIF5A2 EIF6 EMSY ENO3 EP300 EP400 EPHA10 EPHA7 EPM2AIP1 ERP44 ESRRA EWSR1 EXOSC10 EXOSC6 EXOSC9 FAF1 FAM50A FANCD2 FANCI FBRS FEN1 FERMT1 FIP1L1 FKBP5 FLAD1 FOXA1 FOXF1 FOXK1 FTH1 GATAD2A GATAD2B GET3 GIGYF2 GINS3 GINS4 GLO1 GLRX3 GLYATL1 GMPS GNL3 GOT1 GRB2 GRHL2 GSE1 GSS GTF2B GTF2E1 GTF2E2 GTF2I GTF3C1 GTF3C2 GTF3C3 GTF3C4 GTF3C5 H1-10 H1-3 H2AC18 HACE1 HAT1 HCFC1 HDAC1 HDAC2 HDGF HDGFL2 HEATR3 HIBADH HLTF HMBS HMCN1 HMG20B HMGB1 HMGB2 HMGB3 HNRNPA0 HNRNPA1 HNRNPCL4 HNRNPDL HNRNPH1 HNRNPK HNRNPLL HNRNPUL1 HOXB13 HOXD10 HUWE1 IK ILF2 ILF3 ILKAP ING3 INTS1 INTS13 INTS9 IPO5 IPO7 IPO8 IRF2BP1 IRF2BP2 IRF2BPL ISY1 JPT2 JUN JUNB JUND KAT7 KDELR2 KDM1A KDM1B KDM5B KDM5C KDM6A KERA KHDRBS1 KIF20A KIF22 KIF2A KIF2C KIF4A KIF4B KLF16 KPNB1 KRR1 LARP1 LARP7 LASP1 LCP1 LDB1 LDHA LIG3 LIX1L LMNB2 LOC102724594 LSM3 LUC7L2 MACROH2A2 MAGOH MAPK8IP3 MARCKSL1 MATR3 MCM2 MCM3 MCM5 MCM6 MCM7 MDC1 MED14 METTL3 MFAP1 MIDEAS MKI67 MLF2 MLH1 MLLT1 MNAT1 MORC2 MRE11 MRFAP1 MRPL11 MRPL49 MTA1 MTA2 MTREX MYG1 NACC1 NANS NASP NAT10 NCAPD3 NCBP1 NCBP2 NCDN NCOR2 NEB NEDD8 NELFA NELFB NELFCD NELFE NEMF NFIA NFIB NFIX NIPSNAP2 NKX3-1 NLE1 NOP56 NOSIP NPM1 NR2C2 NR2F2 NT5DC2 NUDCD2 NUDT21 NUMA1 NUP155 NVL NXF1 OGT OS9 OTUB1 PA2G4 PABPN1 PAF1 PAFAH1B2 PAFAH1B3 PAPSS1 PARK7 PAXX PBK PBRM1 PCNA PDCD4 PDCD5 PDCD6 PDS5A PDS5B PEBP1 PFDN2 PFDN5 PGD PHAX PHF21A PHF23 PHF6 PHF8 PHKA1 PIAS2 PIAS4 PIN1 PLAA PLRG1 PMPCA PNN POGZ POLD1 POLD2 POLD3 POLR2A POLR2B POLR2E POLRMT PPIAL4G PPIE PPIL4 PPM1G PPME1 PPP1CB PPP1CC PPP1R10 PPP1R8 PPP2R1B PPP2R5D PPP4R3A PRDX5 PRDX6 PRIM2 PRKDC PRMT1 PRMT5 PRPF19 PRPF3 PRPF31 PRPF38A PRPF4 PRPF40A PRPF6 PRPF8 PRR12 PSIP1 PSMA8 PSMB6 PSMB7 PSMC3 PSMD10 PSMD14 PSME3 PSPC1 PUF60 PWP2 QRICH1 RAB3B RAD21 RAD50 RALY RANBP1 RBBP4 RBBP7 RBM10 RBM12 RBM12B RBM14 RBM15 RBM17 RBM25 RBM27 RBM3 RBM33 RBM4 RBM8A RCC2 RCOR1 RECQL REPIN1 RFC1 RFC2 RFC3 RFC5 RIMOC1 RING1 RNF20 RNF40 RNH1 RNPS1 ROBO2 RPA2 RPA3 RPL12 RPL17 RPL27 RPL34 RPL35 RPL4 RPL5 RPLP2 RPRD1B RPS19 RPS6KA1 RREB1 RRM1 RRP12 RSF1 RTCB RTF1 RTF2 RTRAF SAP18 SAP30BP SARNP SART1 SART3 SAT1 SELENBP1 SENP3 SEPHS1 SET SF3A1 SF3A2 SF3A3 SF3B1 SF3B2 SF3B4 SF3B6 SIN3A SIN3B SKI SKIC8 SLC25A3 SLU7 SMARCA1 SMARCA2 SMARCA4 SMARCA5 SMARCB1 SMARCC1 SMARCC2 SMARCD1 SMARCD2 SMARCD3 SMARCE1 SMC1A SMC2 SMC4 SMNDC1 SMU1 SNRNP200 SNRNP40 SNRNP70 SNRPA SNRPA1 SNRPB SNRPD1 SNRPD3 SNRPE SNU13 SNW1 SNX2 SON SPEN SQSTM1 SREK1 SRI SRP14 SRRM1 SRRM2 SRRT SRSF10 SRSF11 SRSF12 SRSF2 SRSF3 SRSF7 SSB SSBP2 SSRP1 STAG2 STAP2 STEEP1 STIP1 STMN1 STRBP SUB1 SUCLG2 SUGP1 SUMO1 SUMO2 SUPT16H SUPT5H SUPT6H SYMPK SYNCRIP SYNPR TAF15 TARDBP TBL1XR1 TBL3 TBX3 TCEA1 TCERG1 TDRD1 TEAD1 TFAP4 THOC3 THOC6 THRAP3 THUMPD1 TIA1 TIPIN TLE1 TLE3 TLE5 TMPO TNPO1 TOE1 TOM1 TOP1MT TOP2A TOP2B TOX4 TP53BP1 TPM3 TPR TPX2 TRA2A TRA2B TRAP1 TRIM24 TRIM33 TRIM52 TRMT1 TRMT112 TRPS1 TRRAP TSEN34 TSLIG3B TST TTLL1 TUFM TXNDC17 TXNL1 U2AF2 U2SURP UAP1 UBA1 UBE2M UBE3A UBN2 UBP1 UBR5 UBTF UBXN1 UFD1 UGDH UGT2B17 UHRF1 USP34 USP39 USP48 USP5 USP7 USP8 VARS1 VBP1 VCP VDAC2 VPS35 WAC WARS1 WBP11 WDHD1 WDR12 WDR18 WDR27 WDR3 WDR43 WDR5 WDR82 WIZ WRNIP1 XAB2 XPO5 XRCC6 YWHAG YWHAQ ZBTB21 ZC3H18 ZCCHC10 ZFP91 ZFR ZHX2 ZKSCAN1 ZKSCAN5 ZMYM2 ZMYM3 ZMYM4 ZNF207 ZNF217 ZNF24 ZNF263 ZNF362 ZNF384 ZNF445 ZNF516 ZNF609 ZNF641 ZNF644 ZNF703 ZSWIM9
Column: elife-73223-supp1.xlsx-Table_2-Gene_Symbol
Caption: ORFs, CREB5 had the greatest differential viability effect after low androgen and enzalutamide treatment (**Supplementary file 1**)  Tables.Table 1. Z-scores for each gene from the genome-scale screen are presented and ranked.Table 2. Unique peptide counts are displayed for the RIME experiment based on each condition.Table 3. Unique peptide counts are displayed for the RIME experiment based on each condition.Table 4. Unique peptide counts are displayed for the RIME experiment based on each condition

Genes (1742): AAAS ABCC9 ABCD3 ABCE1 ABHD10 ABHD11 ABHD2 ABHD6 ABLIM1 ACAA1 ACACA ACAD9 ACADM ACADSB ACADVL ACAT2 ACBD3 ACIN1 ACLY ACOT13 ACOT2 ACOX1 ACP1 ACSL1 ACSL3 ACSL5 ACTL6A ACTR1A ACY1 ADAMTS5 ADAR ADNP ADSL ADSS2 AFF4 AGL AGPAT2 AGTRAP AHNAK AHSA1 AIDA AIFM1 AIMP2 AIP AKAP8 AKAP8L AKR1A1 ALDH18A1 ALDH2 ALDH3A2 ALDH6A1 ALDOC ALG1 ALG11 ALG8 ALG9 ALKBH5 AMFR ANAPC1 ANK3 ANKFY1 ANP32A ANP32B ANP32E ANXA11 ANXA4 ANXA6 ANXA7 AP1B1 AP1G1 AP1S1 AP2B1 AP3D1 APEX1 APMAP APOBEC3A APOBEC3B APOL2 APRT APTX AQR AR ARAF ARF4 ARHGAP1 ARID1A ARID1B ARID2 ARID5B ARIH1 ARL1 ARL2 ARL6IP1 ARL6IP4 ARL6IP5 ASH2L ASNS ASPH ASS1 ATAD1 ATAD2 ATAD3A ATE1 ATF2 ATF7 ATIC ATL2 ATL3 ATN1 ATP13A1 ATP1A1 ATP1B1 ATP2A1 ATP5F1C ATP5F1D ATP5MF ATP5PB ATP6V1A ATP6V1B2 ATP6V1C1 ATP6V1F ATP6V1H ATR ATRX ATXN10 BAG5 BANF1 BAP1 BAZ1A BAZ1B BCAP31 BCAS2 BCCIP BCHE BCL6 BCL7C BCL9L BCLAF1 BCOR BEND3 BET1 BID BLVRA BLVRB BNIP1 BOLA2 BOP1 BPNT1 BRAT1 BRCA1 BRD2 BRD3 BRD4 BRD7 BRI3BP BROX BSCL2 BTAF1 BTF3L4 BUB3 BZW1 BZW2 C11orf98 C4A C8orf82 C9orf85 CACYBP CAD CALM2 CALR CAMLG CANX CAP1 CAPZA1 CARS2 CASZ1 CAT CBFB CBR1 CBX1 CBX3 CBX5 CC2D1A CCAR1 CCAR2 CCDC106 CCDC137 CCDC170 CCDC47 CCDC73 CCDC90B CCNH CCS CCT6B CD2BP2 CDC37 CDC45 CDC5L CDC73 CDK1 CDK11A CDK13 CDK2AP1 CDK5 CDK5RAP3 CDK9 CEBPG CELF1 CENPF CENPX CERS4 CETN2 CFAP20 CFDP1 CGGBP1 CHAF1B CHAMP1 CHD1 CHD3 CHD4 CHD5 CHD8 CHERP CHID1 CHLSN CHMP5 CHMP7 CHORDC1 CHRAC1 CHTF18 CHTF8 CHTOP CIAPIN1 CIB1 CIITA CIRBP CISD2 CIT CKAP4 CKMT1A CLASP1 CLCC1 CLHC1 CLIC1 CLK3 CLNS1A CLPB CLPP CLPX CMBL CNDP2 CNOT11 CNOT12 CNPY2 CNPY3 COASY COIL COLGALT1 COMMD2 COMT COPA COPB1 COPB2 COPE COPG1 COPG2 COPS2 COPS3 COPS4 COPS5 COPS6 COPS7A COPS7B COPS8 COPZ1 COX5A COX5B COX7A2 COXFA4 CPNE1 CPSF1 CPSF2 CPSF7 CPT1A CPT2 CRADD CRCP CREB3 CREB3L4 CREB5 CREBBP CRHBP CRKL CRNKL1 CSDE1 CSNK2A1 CSRP1 CSTB CSTF1 CSTF2 CSTF2T CSTF3 CTBP1 CTBP2 CTNNA1 CTNNBL1 CTPS2 CTR9 CTTN CUL1 CUL3 CUL4A CUL4B CUTA CUX1 CWC22 CYB5A CYB5R3 CYFIP1 CYP4F2 CYP51A1 DAD1 DAP3 DAZAP1 DCAF11 DCAF13 DCAF7 DCAKD DCTN2 DCUN1D5 DCXR DDB1 DDI2 DDOST DDRGK1 DDX1 DDX18 DDX21 DDX23 DDX24 DDX39B DDX42 DDX46 DDX47 DDX5 DDX6 DEK DFFA DHCR24 DHCR7 DHFR DHRS13 DHRS7 DHRS7B DHX16 DHX29 DHX38 DHX40 DHX8 DIDO1 DLD DLEC1 DMAP1 DMBT1 DMD DNAJA1 DNAJA2 DNAJA3 DNAJB1 DNAJB11 DNAJB12 DNAJC1 DNAJC10 DNAJC16 DNAJC17 DNAJC25 DNAJC3 DNAJC7 DNAJC8 DNAJC9 DNMT1 DNPEP DNTTIP1 DOCK6 DOCK7 DOHH DOLK DOLPP1 DOP1B DPF2 DPH1 DPH2 DPM1 DRAP1 DRG2 DSCC1 DUS1L DUS3L DUSP23 DUSP3 DUT DYNC1H1 DYNLL1 ECHDC3 ECHS1 ECI1 ECI2 EDF1 EEF1B2 EEF1D EEF1G EFTUD2 EHMT1 EHMT2 EIF1 EIF2S1 EIF2S3B EIF3B EIF3E EIF3F EIF3I EIF3M EIF4B EIF4G1 EIF4G2 EIF5 EIF5A EIF6 ELAC2 ELAVL1 ELMOD2 ELOA ELOC EMC1 EMC2 EMC9 EMD EMG1 ENAH EP300 EP400 EPHX1 EPM2AIP1 EPPK1 EPRS1 EPS8L2 ERCC1 ERCC4 ERGIC1 ERH ERLIN1 ERLIN2 ERO1A ERO1B ERP29 ERP44 ESD ESRP1 ESRP2 ESRRA ESYT1 ETF1 ETFA ETFB ETV6 EXOSC10 EXOSC2 EXOSC6 EXOSC8 EYA3 EZR F5 FAAH FADD FADS2 FAF2 FAHD2A FAM171A2 FAM50A FAM8A1 FANCD2 FANCI FARSA FASTKD4 FAU FBL FBRS FBXO7 FDFT1 FDPS FECH FEN1 FEV FH FIGNL1 FIP1L1 FIS1 FITM2 FKBP10 FKBP11 FKBP1A FKBP2 FKBP3 FKBP4 FKBP5 FKBP8 FLAD1 FLNB FLYWCH2 FNDC3B FNTA FOLH1 FOXA1 FOXJ3 FOXO3 FOXP1 FOXP4 FTO FUBP3 FXR1 GAK GALK1 GAMT GANAB GART GATAD2A GATAD2B GBE1 GCDH GCN1 GDPD1 GFPT1 GID8 GIT1 GLRX3 GLS GLUD1 GMEB2 GMPS GNB2 GNL3 GNL3L GOLPH3 GOLPH3L GOSR2 GPAA1 GPBP1L1 GPD1L GPS1 GPX4 GRAMD1A GRB10 GRB2 GRHL2 GRHPR GRIK2 GRPEL1 GRSF1 GSE1 GSPT1 GSR GTF2A1 GTF2B GTF2E1 GTF2E2 GTF2F1 GTF2F2 GTF2H1 GTF2H2C GTF2H3 GTF2I GTF3C1 GTF3C3 GTF3C4 GTF3C5 GTPBP4 GUSB GYS1 H1-10 HACD3 HACL2 HADH HADHA HADHB HASPIN HAT1 HAX1 HBA1 HBB HBS1L HCFC1 HCFC2 HDAC1 HDAC2 HDAC6 HDGF HDGFL2 HDHD5 HDLBP HEATR1 HEATR3 HELLS HEYL HGD HINT1 HINT2 HK1 HLA-A HLA-B HLA-C HLTF HM13 HMBS HMCES HMG20B HMGB1 HMGB2 HMGB3 HNF1B HNRNPA1 HNRNPC HNRNPDL HNRNPH1 HNRNPH3 HNRNPL HNRNPLL HNRNPM HNRNPUL1 HNRNPUL2 HOOK2 HOXB13 HOXC13 HOXD10 HSBP1 HSD11B2 HSD17B12 HSD17B4 HSD3B7 HSP90B1 HSPA1B HSPA1L HSPA8 HSPA9 HSPE1 HSPH1 HTATSF1 HYOU1 IARS1 IARS2 ICMT IDH1 IDH3A IDH3G IER3IP1 IFT25 IGF2R IK IMPDH2 INF2 INTS1 INTS13 INTS14 INTS15 INTS2 INTS3 INTS4 INTS6 INTS9 IPO11 IPO4 IPO5 IPO7 IPO8 IPO9 IRF2BP1 IRF2BP2 IRF2BPL ISOC1 ISOC2 ISY1 ITGB1 ITPK1 JAGN1 JDP2 JMJD1C JPT1 JPT2 JUN JUNB JUND KARS1 KAT2A KAT7 KBTBD3 KBTBD7 KCMF1 KDELR2 KDM1A KDM3B KDM5B KDM6A KIF18B KIF2C KIF4A KIF5A KMT2D KPNA2 KPNA4 KPNA5 KRI1 KTN1 LAGE3 LAMA5 LAMB2 LAMC1 LAP3 LARP1 LARP7 LARS1 LAS1L LBR LCMT1 LDB1 LDHB LEMD2 LENG9 LEO1 LETM1 LIG3 LIN9 LMAN1 LMAN2 LMF2 LMNA LMNB1 LMNB2 LOC102724594 LPCAT1 LPCAT3 LPCAT4 LRPAP1 LRRC37A2 LRRC41 LRRC59 LRRC8D LRRTM2 LSM14B LSM4 LSM7 LSS LTA4H LTF LUC7L LYAR LYPLA1 LYPLA2 LYPLAL1 MACROD1 MAGEA10 MAGEA3 MAGEA4 MAGOH MAGT1 MANF MAOA MAP1A MAP1B MAP2K1 MAP2K3 MAP4 MAPK1 MAPK14 MASTL MAT2A MBD3 MBNL1 MBOAT7 MCM2 MCM3 MCM4 MCM5 MCM6 MCM7 MCRS1 MCTS1 ME1 ME2 MED1 MED11 MED14 MED21 MED23 MED30 MEMO1 METTL1 METTL13 METTL16 METTL3 MFAP1 MGST1 MIA2 MIA3 MIF MIGA1 MKLN1 MLEC MLH1 MMGT1 MMS19 MNAT1 MOGS MORC2 MORF4L1 MORF4L2 MOSPD3 MPLKIP MPST MPV17 MRE11 MRFAP1 MRPL22 MRPL28 MRPL37 MRPL49 MRPS22 MRPS31 MRPS35 MSANTD2 MSI2 MSRB3 MTA1 MTA2 MTA3 MTAP MTCH2 MTDH MTERF1 MTREX MUC5AC MYBBP1A MYDGF MYEF2 MYG1 MYH10 MYH9 MYL12A MYO15B MYO1C MYO6 MYSM1 NACC1 NACC2 NADK2 NAMPT NANS NAP1L1 NAP1L4 NAPA NAPG NARS1 NASP NAT10 NBAS NCAM2 NCAPD2 NCAPD3 NCAPG2 NCBP1 NCBP2 NCBP3 NCLN NCOA1 NCOA2 NCOA5 NCOR1 NCOR2 NDC1 NDUFV1 NELFA NELFB NELFCD NELFE NENF NFIA NFIB NFIC NFIX NFXL1 NHERF1 NHLRC2 NIPBL NIPSNAP3A NIT2 NKX3-1 NLE1 NME2 NMRAL1 NOC4L NOL3 NOL6 NOLC1 NOMO3 NONO NOP56 NOP58 NOP9 NOSIP NPLOC4 NQO1 NR2F2 NSDHL NSF NSMCE4A NSUN2 NT5DC1 NTPCR NUDCD2 NUMA1 NUP107 NUP188 NUP205 NUP210 NUP50 NUP93 NVL NXF1 NXN OCIAD2 ODR4 OGA OGDH OGFOD1 OGT ORC3 ORC4 OS9 OSBPL8 OSTF1 OTUB1 OXCT1 P3H1 P4HA1 PABPN1 PAF1 PAFAH1B1 PAFAH1B2 PAFAH1B3 PAICS PAIP2 PAPOLA PAPSS1 PARK7 PARP16 PARP9 PAWR PAXIP1 PAXX PBK PBRM1 PBX1 PBX2 PCBD1 PCF11 PCGF6 PCIF1 PCK1 PCMT1 PCNA PCNP PCYOX1L PCYT1A PCYT2 PDCD4 PDCD5 PDCD6 PDCL3 PDE12 PDE4DIP PDHA2 PDHB PDHX PDIA3 PDIA4 PDIA5 PDS5A PDS5B PDXK PEF1 PELO PELP1 PES1 PFDN1 PFDN2 PFDN5 PFKL PFN2 PGAM1 PGAM5 PGPEP1 PGRMC1 PGRMC2 PHAX PHB2 PHC2 PHF2 PHF21A PHF5A PHPT1 PI15 PIAS1 PIAS2 PIAS3 PIAS4 PIGN PIGO PIGS PIGT PIGU PIK3R2 PIN1 PIN4 PIR PITX1 PIWIL3 PKMYT1 PLA2G6 PLAA PLGRKT PLOD1 PLOD3 PLPP6 PLXNB2 PMM2 PMPCB PMS1 PMS2 PMVK PNKP PNN PNP PNPT1 POFUT1 POGZ POLA1 POLA2 POLD1 POLDIP2 POLDIP3 POLE POLR1C POLR2A POLR2B POLR2C POLR2G POLR2I POLR3A POLR3C POMGNT2 PON2 POR POT1 PPA1 PPIAL4G PPID PPIE PPIF PPIG PPIH PPIL2 PPIL3 PPIL4 PPM1G PPME1 PPP1CC PPP1R10 PPP1R12A PPP1R7 PPP1R8 PPP2CA PPP2R1A PPP2R2A PPP2R5E PPP4C PPP4R3A PPP4R3B PPWD1 PQBP1 PRAF2 PRB1 PRCC PRDX3 PRDX5 PREB PREP PRIM2 PRKAG1 PRKAR1A PRKCD PRKCSH PRKD1 PRKRA PRMT1 PRMT5 PRMT6 PRP4K PRPF19 PRPF3 PRPF31 PRPF38A PRPF38B PRPF4 PRPF40A PRPF6 PRR12 PRRC2B PSAT1 PSIP1 PSKH1 PSMA1 PSMA4 PSMA7 PSMA8 PSMC4 PSMD10 PSMD12 PSMD13 PSMD14 PSMD4 PSMD7 PSMD8 PSMD9 PSME3 PSPC1 PTBP2 PTDSS1 PTGR2 PTPA PTPN1 PTRH2 PUDP PUF60 PUS7 PWP2 PYCR1 PYCR2 PYGB QKI QRICH1 RAB10 RAB11B RAB14 RAB1A RAB1B RAB21 RAB2A RAB2B RAB3GAP2 RAB5C RAB7A RAD21 RAD23A RAD23B RAD50 RAD54L2 RAI1 RALY RAN RANBP1 RANGAP1 RARS1 RASA1 RB1 RBBP5 RBBP7 RBM10 RBM12 RBM12B RBM14 RBM15 RBM17 RBM25 RBM26 RBM27 RBM28 RBM3 RBM39 RBM4 RBM4B RBM5 RBM7 RCC1 RCC1L RCC2 RCN2 RCOR1 RCOR3 RDH11 RDH14 RDX RECQL REEP6 REPIN1 RER1 RETSAT RFC1 RFC2 RFC3 RFC4 RFC5 RGS10 RHOC RIF1 RIMOC1 RING1 RINT1 RIOX2 RMDN3 RNASEH2C RNF145 RNF20 RNF213 RNF214 RNF220 RNF40 RNF41 RNH1 RNMT RNPEP RO60 RPA1 RPA2 RPL10 RPL11 RPL17 RPL22L1 RPL23 RPL26L1 RPL27 RPL28 RPL3 RPL32 RPL34 RPL36 RPL37A RPL38 RPL5 RPL9 RPLP0 RPLP2 RPN1 RPP30 RPP40 RPRD1A RPRD1B RPRD2 RPS10 RPS11 RPS15 RPS15A RPS17 RPS19 RPS21 RPS27 RPS28 RPS3 RPS4Y1 RPS5 RPS6 RPSA RRBP1 RREB1 RSF1 RSL1D1 RSU1 RTCA RTCB RTF1 RTF2 RTN4IP1 RTRAF RUSF1 RUVBL1 RUVBL2 RXRA S100A11 SAAL1 SACM1L SAE1 SAMHD1 SAP18 SAP30BP SAR1A SAR1B SARAF SARNP SARS2 SART1 SART3 SBNO1 SBNO2 SCAI SCAMP3 SCAP SCCPDH SCD SCFD1 SCP2 SCYL1 SDAD1 SDCBP SDF2L1 SDF4 SDSL SEC11A SEC13 SEC16A SEC22B SEC23A SEC23B SEC24A SEC24C SEC31A SEC61A1 SEC63 SEL1L SEL1L3 SELENBP1 SELENOH SELENOI SELENOT SENP3 SERBP1 SERPINB6 SET SETD1A SF3A2 SF3B2 SF3B4 SF3B6 SFXN1 SGPL1 SH3GL3 SH3GLB2 SHMT1 SHMT2 SHOC2 SIL1 SIN3A SIN3B SIRT1 SIRT5 SKI SKIC8 SKP1 SLC25A1 SLC25A10 SLC27A1 SLC27A2 SLC33A1 SLC39A7 SLC4A10 SLC67A1 SLC75A1 SLFN5 SLIRP SMAD4 SMARCA2 SMARCA4 SMARCA5 SMARCB1 SMARCC1 SMARCC2 SMARCD1 SMARCD2 SMARCD3 SMARCE1 SMC1A SMC2 SMC3 SMC4 SMC6 SMCHD1 SMNDC1 SMPD4 SMPDL3B SMS SMU1 SND1 SNRNP40 SNRNP70 SNRPA SNRPB SNRPB2 SNRPC SNRPD2 SNRPD3 SNRPE SNRPF SNU13 SNW1 SNX9 SON SORD SPCS2 SPCS3 SPEF2 SPR SPTLC1 SPTLC2 SRBD1 SRC SRD5A3 SREBF1 SREK1 SRI SRM SRP14 SRP54 SRP68 SRP72 SRPRA SRPRB SRR SRRM1 SRRM2 SRRT SRSF10 SRSF11 SRSF12 SRSF2 SRSF3 SRSF5 SRSF6 SRSF8 SRSF9 SSB SSBP1 SSBP2 SSBP3 SSR1 SSR3 SSR4 SSRP1 SSU72 ST13 ST7 STAG1 STAG2 STAP2 STAT3 STATH STAU1 STEAP2 STEEP1 STIM1 STIP1 STMN1 STRAP STT3A STT3B STX17 STX18 STXBP2 SUCLG2 SUGP2 SUMF2 SUN2 SUPT16H SUPT3H SUPT5H SUPT6H SUPT7L SURF4 SYNE1 SYPL1 TAF10 TAF15 TAF2 TAF5L TAF8 TAGLN2 TANK TAP1 TARDBP TARS1 TAS1R1 TAX1BP1 TBC1D9B TBCB TBCD TBCEL TBK1 TBL1XR1 TBL2 TBL3 TBX3 TCEA1 TCERG1 TCF20 TCF25 TCIRG1 TDP1 TECR TERF2IP TEX264 TFAM TFAP4 TFRC THEM6 THNSL1 THOC1 THOC2 THOC5 THOC6 THRAP3 THUMPD1 THUMPD3 TIA1 TIAL1 TIGAR TIMM13 TIMM44 TIPRL TK1 TKFC TLE1 TLE3 TLE5 TLN1 TM7SF2 TMA7 TMBIM6 TMCO1 TMED10 TMED2 TMEM109 TMEM147 TMEM14C TMEM161A TMEM205 TMEM214 TMEM260 TMEM33 TMEM38B TMPO TMPPE TMT1A TMTC3 TMX2 TMX3 TNPO1 TNPO2 TOE1 TOMM22 TOP1MT TOP2A TOP2B TOR1A TOR1AIP1 TOR1B TOX4 TPR TPT1 TRA2A TRA2B TRAF4 TRAP1 TRAPPC3 TRIM13 TRIM24 TRIM25 TRIM26 TRIM33 TRIM4 TRIP12 TRIP13 TRMT1 TRMT112 TRMT1L TRMT5 TRNT1 TRPM4 TRPS1 TRRAP TSEN34 TSFM TSLIG3A TSLIG3B TSNAX TST TTC23L TTF2 TTLL12 TUBA4A TUBAL3 TUBG1 TUFM TUT1 TWF1 TXNDC17 TXNDC5 TXNL1 TXNRD1 TYW1 U2AF2 U2SURP UBA1 UBA2 UBAC2 UBE2C UBE2D2 UBE2E1 UBE2J1 UBE2K UBE2L3 UBE2M UBE2N UBE2O UBE2S UBE2T UBE3C UBE4A UBR4 UBR5 UBTF UBXN1 UBXN4 UBXN8 UCK2 UFL1 UFM1 UFSP2 UGDH UGGT1 UGGT2 UGT2B11 UGT2B15 UGT2B17 ULK3 UROD USE1 USP11 USP14 USP19 USP33 USP34 USP39 USP48 USP5 USP7 USP9X UTP18 UTP20 UVSSA VANGL1 VAPA VAPB VASP VAV2 VBP1 VCL VDAC2 VDAC3 VGLL4 VIRMA VPS13C VPS29 VPS35 VRK1 VTA1 WAC WBP11 WDHD1 WDR1 WDR12 WDR3 WDR36 WDR38 WDR5 WDR5B WDR70 WDR77 WDR82 WFS1 WIZ WRN WRNIP1 WTAP XAB2 XPO5 XPO6 XPO7 XPOT XRN2 XTBD1 XXYLT1 YARS1 YEATS4 YKT6 YLPM1 YTHDF3 YWHAB YWHAG YY1 YY2 ZBTB21 ZBTB40 ZBTB9 ZC3H13 ZC3H14 ZC3H18 ZC3H4 ZC3H7B ZC3HAV1 ZC3HC1 ZCCHC8 ZFHX3 ZFP91 ZFR ZFYVE1 ZIC2 ZKSCAN1 ZMPSTE24 ZMYM3 ZMYM4 ZMYND8 ZNF141 ZNF207 ZNF217 ZNF24 ZNF316 ZNF326 ZNF337 ZNF503 ZNF592 ZNF638 ZNF687 ZNF703 ZNF773 ZRANB2 ZW10 ZWILCH
Column: elife-73223-supp1.xlsx-Table_3-GeneSymbol

Genes (1569): AAAS AARSD1 AASDH AASDHPPT ABCD3 ABCE1 ABHD14B ABHD2 ABHD6 ACACA ACAD9 ACADVL ACBD3 ACIN1 ACLY ACP1 ACSL1 ACSL3 ACSL5 ACTL6A ACTR8 ADAMTSL1 ADAR ADK ADNP ADSL ADSS1 AFF4 AGAP2 AGL AGPAT2 AHNAK AIDA AIFM1 AIMP2 AIP AKAP1 AKAP8 AKR1A1 ALDH18A1 ALDH3A2 ALDOC ALG1 ALG11 ALG8 ALG9 ALKBH5 AMFR ANAPC1 ANAPC7 ANK3 ANKFY1 ANP32A ANP32B ANP32E ANXA11 ANXA4 ANXA6 ANXA7 AP1B1 AP1G1 AP1G2 AP2A1 AP2B1 AP3D1 APEX1 APMAP APOBEC3A APOBEC3B APOL2 APRT APTX AQR AR ARAF ARF4 ARHGAP1 ARID1A ARID1B ARID2 ARID5B ARIH1 ARIH2 ARL2 ARL6IP1 ARL6IP4 ARL6IP5 ARMC5 ASH1L ASH2L ASPH ASS1 ATAD1 ATAD2 ATAD2B ATF2 ATF7 ATIC ATL2 ATL3 ATN1 ATP13A1 ATP1A1 ATP2A1 ATP5F1C ATP5MF ATP6V1A ATP6V1B2 ATP6V1C1 ATP6V1F ATP6V1H ATR ATRX ATXN10 AZGP1 BABAM2 BAG5 BAHCC1 BANF1 BAP1 BAZ1A BAZ1B BCAP31 BCAS2 BCCIP BCL6 BCL7C BCLAF1 BCOR BEND3 BET1 BID BLVRA BLVRB BMS1 BNIP1 BOLA2 BOP1 BPNT1 BRAT1 BRD2 BRD3 BRD4 BRD7 BRI3BP BROX BSCL2 BTAF1 BUB3 BZW1 BZW2 C11orf98 C12orf57 C17orf75 C9orf85 CACYBP CALM2 CALR CAMLG CANX CAP1 CAPZA1 CARHSP1 CARS2 CASZ1 CAT CBR1 CBX1 CBX3 CBX5 CBX8 CC2D1A CCAR1 CCAR2 CCDC106 CCDC137 CCDC170 CCDC47 CCNH CCNK CCT6B CD2BP2 CDC37 CDC45 CDC5L CDC73 CDK1 CDK11A CDK12 CDK13 CDK2AP1 CDK5 CDK8 CDK9 CEBPG CELF1 CENPF CENPX CERS4 CETN2 CFAP20 CFDP1 CGGBP1 CHAF1B CHAMP1 CHD1 CHD3 CHD4 CHD5 CHD7 CHD8 CHERP CHID1 CHLSN CHMP4B CHMP5 CHMP7 CHRAC1 CHTOP CIAPIN1 CIB1 CIC CIITA CIRBP CISD2 CIT CKAP4 CKMT1A CLASP1 CLCC1 CLHC1 CLIC1 CLK3 CLNS1A CMTR2 CNOT1 CNOT11 CNPY2 CNPY3 COASY COG4 COIL COL9A3 COMMD2 COMT COPA COPB2 COPE COPG1 COPG2 COPS2 COPS3 COPS4 COPS5 COPS6 COPS7A COPS7B COPS8 COX7A2 CPSF1 CPSF2 CPSF7 CPT1A CRADD CRCP CREB3 CREB3L4 CREB5 CREBBP CRIP2 CRK CRKL CRNKL1 CRYL1 CSDE1 CSNK2A1 CSNK2B CSRP1 CSTB CSTF2 CSTF2T CSTF3 CTBP1 CTBP2 CTNNB1 CTNNBL1 CTNND1 CTR9 CTTN CUL1 CUL3 CUL4A CUL4B CUL5 CUTA CUX1 CWC22 CWF19L2 CYB5A CYB5R3 CYFIP1 CYP27B1 CYP4F2 CYP51A1 DAD1 DAZAP1 DCAF7 DCAKD DCUN1D5 DCXR DDB1 DDI2 DDOST DDRGK1 DDX18 DDX21 DDX23 DDX24 DDX39B DDX42 DDX46 DDX5 DDX54 DDX6 DEK DHCR24 DHCR7 DHRS13 DHRS7 DHRS7B DHX16 DHX29 DHX35 DHX38 DHX40 DHX8 DIS3 DLD DNAJA1 DNAJA2 DNAJB1 DNAJB12 DNAJC1 DNAJC16 DNAJC17 DNAJC25 DNAJC7 DNAJC8 DNAJC9 DNM2 DNMT1 DNPEP DNTTIP1 DOCK6 DOCK7 DOHH DOLK DOLPP1 DOP1B DPF2 DPH1 DPH2 DPH5 DPM1 DRAP1 DRG2 DSCC1 DTYMK DUS1L DUS3L DUSP3 DYNC1H1 DYNLL1 ECHS1 EDF1 EEF1B2 EEF1D EEF1G EHMT2 EIF1 EIF1AX EIF2S1 EIF2S3B EIF3B EIF3E EIF3F EIF3K EIF3L EIF3M EIF4B EIF4G1 EIF4G2 EIF5 EIF5A EIF6 ELAC2 ELAVL1 ELMOD2 ELOA ELOC EMC1 EMC2 EMC9 EMD EMG1 ENGASE ENOPH1 EP400 EPHX1 EPM2AIP1 EPRS1 EPS8L2 ERCC1 ERCC4 ERGIC1 ERH ERLIN1 ERLIN2 ERP29 ERP44 ESD ESRP1 ESRP2 ESRRA ESYT1 ETF1 ETFB ETV6 EXOSC10 EXOSC2 EXOSC9 EYA3 EZR FAAH FADD FADS2 FAF2 FAM50A FAM8A1 FANCD2 FANCI FARSA FBRS FBXO7 FDFT1 FDPS FEM1B FEN1 FEV FH FIGNL1 FIP1L1 FIS1 FITM2 FKBP11 FKBP2 FKBP3 FKBP4 FKBP5 FKBP8 FLAD1 FLNA FLNB FLYWCH2 FNDC3B FNTA FOLH1 FOXA1 FOXJ3 FOXO3 FOXP1 FTO FTSJ3 FXR1 G3BP2 GAK GALK2 GAMT GANAB GART GATAD2A GATAD2B GATD3 GCDH GCN1 GDPD1 GFPT1 GID8 GIT1 GLMN GLRX3 GMEB2 GMFB GMPS GNAS GNB2 GNL3 GNL3L GOLPH3 GOLPH3L GOSR2 GPAA1 GPD1L GPS1 GPX4 GRAMD1A GRB10 GRB2 GRHL2 GRHPR GRIK2 GRWD1 GSE1 GSPT1 GSR GTF2A1 GTF2B GTF2E1 GTF2E2 GTF2F1 GTF2F2 GTF2H1 GTF2H2C GTF2H3 GTF2I GTF3C1 GTF3C3 GTF3C4 GTF3C5 GTPBP4 GYS1 H1-10 HACD3 HACL2 HADHA HASPIN HAX1 HBB HBS1L HCFC1 HCFC2 HDAC1 HDAC2 HDAC6 HDGF HDGFL2 HDLBP HEATR1 HEATR3 HELLS HGD HINT1 HK1 HLA-B HLA-C HLTF HM13 HMBS HMCES HMG20B HMGB1 HMGB2 HMGB3 HNF1B HNRNPA1 HNRNPC HNRNPDL HNRNPH3 HNRNPL HNRNPLL HNRNPUL2 HOOK2 HOXB13 HOXC13 HSBP1 HSD11B2 HSD17B12 HSD3B7 HSPA1B HSPA1L HSPA8 HSPA9 HSPE1 HSPH1 HTATSF1 HUWE1 HYOU1 IARS1 ICMT IDH1 IDH3A IDH3G IER3IP1 IFIT3 IFT25 IK IMPA2 IMPDH2 INF2 INTS1 INTS13 INTS14 INTS15 INTS2 INTS3 INTS4 INTS6 INTS9 IPO11 IPO4 IPO5 IPO7 IPO8 IPO9 IQGAP1 IRF2BP1 IRF2BP2 IRF2BPL ISG15 ISOC1 ISOC2 ISY1 ITGB1 JAGN1 JDP2 JMJD1C JPT2 JUN JUNB JUND KAT2A KAT7 KBTBD3 KBTBD7 KDELR2 KDM1A KDM2A KDM3A KDM3B KDM5B KDM5D KDM6A KIF18B KIF2C KIF4A KIF5A KMT2D KNL1 KPNA2 KPNA4 KPNA5 KPNA6 KRI1 KTN1 LAGE3 LARP4 LARP7 LAS1L LBR LCMT1 LCP1 LDB1 LEMD2 LENG9 LEO1 LIG3 LIN9 LMAN1 LMAN2 LMF2 LMNA LMNB1 LMNB2 LOC102724594 LPCAT1 LPCAT3 LPCAT4 LRRC41 LRRC59 LRRTM2 LSM3 LSM4 LSM7 LSS LTA4H LUC7L LYAR LYPLA2 MACROH2A2 MAGEA3 MAGEA4 MAGOH MAGT1 MAOA MAP2K1 MAP4 MAPK1 MAPK14 MASTL MAT2A MBD2 MBD3 MBOAT7 MCM2 MCM3 MCM4 MCM5 MCM6 MCM7 MCMBP MCRS1 MDN1 ME1 MED1 MED11 MED14 MED19 MED21 MED23 MED24 MED30 MELK METTL1 METTL13 METTL3 METTL4 MFAP1 MGST1 MIA3 MIGA1 MKLN1 MLEC MMGT1 MMS19 MOCS3 MOGS MORC2 MORF4L1 MORF4L2 MOSPD3 MPLKIP MPST MPV17 MRE11 MRFAP1 MROH1 MRPL28 MSANTD2 MSRB3 MT3 MTA1 MTA2 MTAP MTCH2 MTDH MTOR MTREX MYBBP1A MYEF2 MYH9 MYL12A MYO6 NABP2 NACC1 NACC2 NAMPT NANS NAP1L1 NAP1L4 NAPA NAPG NARS1 NASP NAT10 NBAS NCAPD2 NCAPD3 NCAPG2 NCBP1 NCLN NCOA1 NCOR1 NCOR2 NDC1 NEDD8 NELFA NELFB NELFCD NELFE NFIA NFIB NFIC NFIX NFXL1 NHERF1 NHLRC2 NIBAN2 NIPBL NIT2 NLE1 NMRAL1 NOC4L NOL3 NOL6 NOLC1 NOMO3 NONO NOP56 NOP9 NOSIP NPEPPS NPLOC4 NQO1 NR2F2 NSDHL NSF NSMCE4A NSUN2 NT5C2 NT5DC1 NTPCR NUMA1 NUP107 NUP188 NUP210 NUP50 NUP85 NUP93 NUP98 NVL NXF1 NXN OARD1 ODR4 OGA OGFOD1 OGT ORC3 ORC4 OS9 OSBPL8 OSTF1 OTUB1 PABPN1 PAF1 PAFAH1B2 PAFAH1B3 PAICS PAIP2 PAPOLA PAPSS1 PARP16 PARP9 PAWR PAXBP1 PAXIP1 PAXX PBK PBRM1 PBX1 PBX2 PCBD1 PCBP4 PCF11 PCGF6 PCIF1 PCK1 PCMT1 PCNA PCNP PCYT1A PCYT1B PCYT2 PDCD4 PDCD5 PDCD6 PDE12 PDIA3 PDIA4 PDS5A PDS5B PDXK PEF1 PEG3 PELO PES1 PFDN2 PFDN5 PFDN6 PFKL PFN2 PGAM1 PGP PGPEP1 PGRMC1 PGRMC2 PHAX PHB2 PHF2 PHF21A PHF8 PHPT1 PI15 PIAS1 PIAS2 PIAS4 PIGN PIGO PIGS PIGT PIGU PIK3R2 PIN1 PIN4 PIWIL3 PKMYT1 PLA2G6 PLAA PLPP6 PLXNB2 PMS1 PMS2 PMVK PNN PNP POGZ POLA1 POLA2 POLD1 POLDIP3 POLE POLR1C POLR2A POLR2C POLR2E POLR2G POLR2I POLR3A POMGNT2 PON2 POR PPA1 PPIAL4G PPID PPIG PPIH PPIL3 PPIL4 PPM1G PPME1 PPP1R10 PPP1R12A PPP1R7 PPP1R8 PPP2CA PPP2R1A PPP2R5E PPP4R3A PPP4R3B PPWD1 PQBP1 PRAF2 PRAME PRB1 PRCC PRDX3 PRDX5 PREB PRIM2 PRKAG1 PRKCD PRKCI PRKCSH PRKD3 PRKRA PRMT1 PRMT5 PRPF19 PRPF31 PRPF38A PRPF38B PRPF4 PRPF6 PRR12 PSG11 PSIP1 PSKH1 PSMA1 PSMA4 PSMA6 PSMA7 PSMC1 PSMC4 PSMD10 PSMD12 PSMD4 PSMD8 PSME1 PSME2 PSME3 PSPC1 PTBP2 PTDSS1 PTGR2 PTPA PTPN1 PTRH2 PUDP PUF60 PUS7 PWP2 PYCR3 PYGB QRICH1 RAB10 RAB11B RAB14 RAB1A RAB1B RAB21 RAB2A RAB2B RAB3GAP2 RAB5C RAB7A RAD21 RAD23A RAD23B RAD50 RAD54L2 RAD9A RAI1 RALY RAN RANBP1 RANBP2 RANBP6 RANGAP1 RARS1 RASA1 RAVER1 RB1 RB1CC1 RBBP5 RBBP7 RBM10 RBM12 RBM12B RBM14 RBM15 RBM17 RBM19 RBM25 RBM27 RBM28 RBM3 RBM39 RBM4 RBM45 RBM5 RBM7 RCC1 RCC2 RCN2 RCOR1 RDH11 RDH14 RECQL REEP6 REPIN1 RER1 RETSAT RFC1 RFC2 RFC3 RFC4 RFC5 RGS10 RGS3 RHOC RIF1 RIMOC1 RING1 RINT1 RIOX2 RMDN3 RNF14 RNF145 RNF2 RNF20 RNF213 RNF214 RNF40 RNF41 RNH1 RNPEP RO60 RPA1 RPA2 RPL10 RPL11 RPL17 RPL26L1 RPL28 RPL3 RPL32 RPL34 RPL37A RPL38 RPL5 RPL9 RPLP2 RPN1 RPP30 RPP40 RPRD1A RPRD1B RPRD2 RPS11 RPS15A RPS17 RPS19 RPS27 RPS28 RPS29 RPS4Y1 RPS5 RPS6 RPS6KA2 RPSA RRBP1 RREB1 RRM1 RRP12 RSF1 RSL1D1 RSU1 RTCA RTCB RTF1 RTF2 RTRAF RUSF1 RUVBL1 RUVBL2 RXRA RXRB S100A11 SAAL1 SACM1L SAE1 SAMHD1 SAP18 SAP30BP SAR1A SAR1B SARAF SARNP SART1 SART3 SBNO1 SBNO2 SCAI SCAP SCCPDH SCD SCFD1 SCP2 SCYL1 SDAD1 SDCBP SDE2 SDF4 SDSL SEC11A SEC16A SEC22B SEC23A SEC23B SEC24A SEC31A SEC63 SEL1L SEL1L3 SELENOH SELENOI SELENOT SENP3 SENP7 SERBP1 SERPINB6 SET SETD1A SETX SF3A2 SF3B2 SF3B4 SF3B6 SFXN1 SGPL1 SH3GL3 SH3GLB2 SHMT2 SHOC2 SIN3A SIN3B SIRT1 SKI SKP1 SLC25A1 SLC25A10 SLC27A1 SLC27A2 SLC33A1 SLC39A7 SLC4A1AP SLC67A1 SLC75A1 SLFN5 SMAD4 SMARCA1 SMARCA2 SMARCA4 SMARCA5 SMARCAD1 SMARCB1 SMARCC1 SMARCC2 SMARCD1 SMARCD2 SMARCE1 SMC1A SMC2 SMC3 SMC4 SMC6 SMCHD1 SMNDC1 SMPD4 SMS SMU1 SND1 SNRNP40 SNRNP70 SNRPA SNRPB SNRPB2 SNRPC SNRPD2 SNRPD3 SNRPE SNRPF SNU13 SNW1 SON SPCS2 SPEF2 SPR SPTLC1 SPTLC2 SRBD1 SRC SRD5A3 SREBF1 SREK1 SRI SRM SRP14 SRP54 SRP68 SRPRA SRPRB SRR SRRM1 SRRM2 SRRT SRSF10 SRSF11 SRSF12 SRSF3 SRSF4 SRSF5 SRSF6 SRSF8 SSB SSBP3 SSR1 SSR3 SSR4 SSRP1 ST13 ST7 STAG1 STAP2 STAU1 STEAP2 STEEP1 STIM1 STIP1 STMN1 STRAP STT3A STT3B STUB1 STX17 STX18 STXBP2 SUGP1 SUGP2 SUN2 SUPT16H SUPT3H SUPT5H SUPT6H SUPT7L SYMPK TADA2B TAF10 TAF15 TAF2 TAF5L TAF8 TAGLN2 TALDO1 TAP1 TARBP1 TARDBP TARS1 TBC1D9B TBCA TBCB TBCD TBCEL TBL1XR1 TBL2 TBL3 TBX3 TCEA1 TCERG1 TCF25 TDP1 TECR TERF2IP TEX264 TFAP4 TFRC THEM6 THOC1 THOC2 THOC5 THOC6 THRAP3 THUMPD1 THUMPD3 TIGAR TIMELESS TIMM13 TIPRL TK1 TKFC TLE1 TLE3 TLE5 TM7SF2 TMBIM6 TMCO1 TMED10 TMED2 TMEM109 TMEM147 TMEM14C TMEM161A TMEM205 TMEM214 TMEM260 TMEM33 TMEM38B TMPO TMPPE TMT1A TMTC3 TMX2 TMX3 TNPO1 TNPO2 TOE1 TOP1MT TOP2A TOP2B TOR1A TOR1AIP1 TOR1B TOX4 TP53BP1 TPRKB TRA2A TRA2B TRAF4 TRAPPC3 TRIM13 TRIM24 TRIM25 TRIM26 TRIM33 TRIM4 TRIP12 TRIP13 TRMT1 TRMT112 TRMT1L TRMT5 TRPM4 TRPT1 TRRAP TSEN34 TSLIG3A TSLIG3B TSNAX TSPYL1 TSTD1 TTC23L TTF2 TTLL12 TUBA4A TUBAL3 TUBG1 TUFM TUT1 TWF1 TXNDC17 TXNL1 TXNRD1 TYMS TYW1 U2AF2 UBA1 UBA2 UBAC2 UBE2C UBE2D2 UBE2E1 UBE2J1 UBE2L3 UBE2M UBE2N UBE2O UBE2S UBE2T UBE3C UBE4A UBR2 UBR3 UBR5 UBTF UBXN1 UBXN4 UBXN8 UCK2 UFM1 UFSP2 UGDH UGGT1 UGT2B11 UGT2B15 UGT2B17 UIMC1 ULK3 UROD USE1 USP11 USP14 USP19 USP33 USP34 USP39 USP48 USP5 USP7 USP9X UTP18 UTP20 UVSSA VAPA VAPB VAV2 VBP1 VCL VDAC2 VDAC3 VIRMA VPS13C VPS29 VPS33A VPS35 VPS35L VPS37C VTA1 WAC WAPL WBP11 WDHD1 WDR1 WDR12 WDR18 WDR3 WDR36 WDR43 WDR5 WDR5B WDR70 WDR82 WFS1 WIZ WRN WTAP XAB2 XPC XPO4 XPO5 XPO6 XPO7 XPOT XRN2 XXYLT1 YARS1 YEATS2 YEATS4 YKT6 YLPM1 YWHAB YWHAG YY1 YY2 ZBTB21 ZBTB40 ZC3H13 ZC3H18 ZC3H7B ZC3HAV1 ZC3HC1 ZFHX3 ZFP36L2 ZFP91 ZFR ZFX ZFYVE1 ZIC2 ZKSCAN1 ZMPSTE24 ZMYM2 ZMYM3 ZMYM4 ZMYND8 ZNF141 ZNF207 ZNF217 ZNF24 ZNF316 ZNF326 ZNF503 ZNF592 ZNF618 ZNF638 ZNF687 ZNF703 ZNF773 ZRANB2 ZW10 ZWILCH
Column: elife-73223-supp1.xlsx-Table_4-GeneSymbol

Paper: PMC9135408
